Paper: PMC8333038
Source: Rummagene, which extracts columns of genes from supplementary tables. Genes are given as human symbols even where the study used another organism, and not in the table's order.

Column: 41419_2021_4056_MOESM2_ESM.docx-0-Genes
Caption: Thirty-two candidate variants identified by exome sequencing were validated in all members of family **1**  Supplementary Table S1
Genes (29): ALPP APLP2 ARHGAP45 BCLAF1 CCDC9 CSPG4 CYP2A13 DCAF12L2 DNAH9 DUSP16 EPPK1 FCGRT FGL1 FMNL2 IRX1 KLK5 MEIS1 MYH2 NEFM NR1H2 PABPC3 POLR3B ROBO4 RP1L1 SUSD2 SYF2 TIRAP ZNF703 ZNF747

Column: 41419_2021_4056_MOESM7_ESM.xlsx-Gene-Table_S6_Whole-exome_sequencing; 41419_2021_4056_MOESM7_ESM.xlsx-SNV_Information-Unnamed_2; 41419_2021_4056_MOESM7_ESM.xlsx-GENOTYPES-Unnamed_2; 41419_2021_4056_MOESM7_ESM.xlsx-GENOTYPE_CALLING-Unnamed_2
Caption: using de novo genomic sequencing (Date not shown) and RNA isoform sequencing (Supplementary Table **6**)  Supplementary Table S6
Genes (68): AKAP3 ALPK3 ALPP ANK3 APLP2 ARHGAP45 BCLAF1 BMS1 CBLB CCDC9 CCL11 CNTF CNTNAP3B COL6A3 CSPG4 CTSG CYP2A13 DCAF12L2 DNAH9 DST DUSP16 EPPK1 FAT4 FCGRT FCHSD1 FGB FGL1 FMNL2 GPC1 IRX1 JMJD1C KLK5 MEIS1 MYH2 NEFM NEO1 NMB NR1H2 NUP205 OR13C2 OR4M2 OR5B17 PABPC3 PARP2 PCM1 POLR3B ROBO4 RP1L1 RTTN SEC63 SHARPIN SIDT2 SLC22A7 SLCO1B1 STOX1 SUSD2 SYF2 SYNM TIRAP TMEM132E TMEM222 TRAPPC11 USP38 WNT10A ZFAND4 ZNF703 ZNF717 ZNF747
